Paper: PMC13694764
Source: Rummagene, which extracts columns of genes from supplementary tables. Genes are given as human symbols even where the study used another organism, and not in the table's order.

Column: BLOODA_ADV-2026-019671-mmc2.pdf-3-Gene
Genes (23): OIP5, ELOVL4, MAGEA1, GAGE12E, SPAG9, MAGEA10, CTAG2, ODF2, TTK, SPAG4, NR6A1, CEP55, TDRD6, MAGEB1, DCAF12, MAGEA3, CCDC110, SEMG1, SSX5, ATAD2, MAGEA8, PBK, PRAME

Column: BLOODA_ADV-2026-019671-mmc2.pdf-4-Gene
Genes (25): CTAG2, MAGEA3, SSX7, SPAG9, MAGEC2, CTAGE1, CTAG1B, MAGEC1, MAGEA10, ODF2, CCDC62, TDRD6, FMR1NB, ZNF165, MAGEA4, OIP5, SEMG1, MAGEB1, MAGEA1, ATAD2, MAGEB2, PAGE2, CEP55, CT45A5, MAGEA6

Column: BLOODA_ADV-2026-019671-mmc2.pdf-5-Gene
Genes (26): OIP5, ODF2, MAGEA1, SPAG9, MAGEB2, MORC1, MAGEA3, ANKRD45, MAGEC2, GPAT2, SLCO6A1, SPEF2, PAGE2, FATE1, DCAF12, SPAG4, ARX, CTAG1B, PBK, MAGEC1, FAM133A, PAGE5, CEP55, CCDC110, MAGEA4, TSPY2

Column: BLOODA_ADV-2026-019671-mmc2.pdf-6-Gene
Genes (12): CTAG2, SPAG4, MAGEA10, MAGEB2, CCDC110, ODF2, MAGEC1, DCAF12, MAGEA3, CEP55, MAGEC2, SEMG1

Column: BLOODA_ADV-2026-019671-mmc2.pdf-7-HGNC_symbol
Genes (38): PRR11, PRICKLE3, ANKRA2, ATRX, RPS29, ID2, WNK1, FARP2, MIDEAS, BNIP2, ZC3HAV1, CSNK2B, WWTR1, CLASP1, LATS1, RGCC, RPUSD1, SRRM2, MEF2D, RBM17, CDCA5, YAP1, DBNL, DDX42, TRA2A, SF3B1, NIFK, DYRK1A, ASTN1, UBE2J1, RETREG2, GRK2, PPHLN1, PEG10, BCOR, DUT, SMAP2, CDT1

Column: BLOODA_ADV-2026-019671-mmc2.pdf-8-MED26
Genes (23): DYRK1A, MARCKS, SRSF5, RASSF6, RALY, PPP1R12A, WDR44, PRDM1, LSP1, SAP130, ID2, NES, TRA2A, HBP1, TFE3, PPRC1, LATS2, SPTB, SUN2, FOXO3, IRS2, MYO9B, CRYBG3

Column: BLOODA_ADV-2026-019671-mmc2.pdf-9-HGNC_symbol
Genes (17): MYH9, SREBF2, SPTB, STK11, FGA, RPL24, ANKRD33B, AKR1D1, ADAM9, CDCA5, ZNF609, KRT18, DTD1, CD48, CD74, CXCR4, ACTG1

Column: BLOODA_ADV-2026-019671-mmc2.pdf-20-Gene
Genes (14): IQGAP2, CDK19, FBXL15, RTTN, VCP, DENND4A, TCF20, COG6, H2BC21, RBM12, FBXL6, UBR4, UBR3, PRPF8
